Gene lists read by software from the paper's tables and supplementary files (Rummagene). Names were converted to human gene symbols, whatever the organism studied; row order is not kept.

Genes (6): APOA5, APOE, CETP, LGR5, MTNR1B, SIK3
Column: antioxidants-13-01556.nxml-Table_1-Gene

Paper: PMC11672919
